Paper: PMC5612339
Source: Rummagene, which extracts columns of genes from supplementary tables. Genes are given as human symbols even where the study used another organism, and not in the table's order.

Column: v1.xml-Table_2-Unnamed_4; v1.xml-Table_3-Gene
Genes (20): ATF7IP, BAK1, CENPE, DAZL, DMRT1, GAB2, GSPT1, HNF1B, HPGDS, KITLG, MAD1L1, MCM3AP, MFSD1, PITX1, RFWD3, SLC25A44, SPRY4, TERT, UCK2, ZFPM1
